Gene lists read by software from the paper's tables and supplementary files (Rummagene). Names were converted to human gene symbols, whatever the organism studied; row order is not kept.

Genes (5): DEPDC5, MTOR, PTEN, TSC1, TSC2
Column: 42003_2020_1469_MOESM3_ESM.xlsx-Supp_Data_1_-_Clinical_info-Unnamed_34
Caption: A total of 84 clinically sporadic primary PanNETs and **1**  Supplementary Data 1–7

Genes (1403): A4GALT, AARD, ABCB5, ABCC3, ABCG5, ABHD6, ABO, ABRACL, ABTB2, ABTB3, ACACB, ACKR3, ACMSD, ACTBL2, ACTN2, ACTN4, ACTRT3, ADAM32, ADAM7, ADAMTS12, ADAMTS17, ADAMTS19, ADAMTS20, ADAMTS3, ADAMTS5, ADAMTS6, ADAP1, ADAR, ADARB2, ADCY2, ADCY4, ADCY5, ADGRA2, ADGRB1, ADGRG7, ADGRL3, ADHFE1, ADIPOQ, ADRB1, AFF1, AFG2A, AGAP3, AGBL1, AGR3, AGTPBP1, AGXT2, AK7, AKAP10, AKIRIN2, AKNAD1, AKR7A3, ALB, ALX1, AMOTL1, ANKAR, ANKRD11, ANKRD34B, ANKRD6, ANO2, ANO4, ANO7, ANO8, ANTXR1, ANTXR2, ANXA2R, AOPEP, AP1S1, APMAP, APOH, AQP11, ARGFX, ARHGAP10, ARHGAP15, ARHGAP21, ARHGAP24, ARHGEF10, ARHGEF28, ARID5B, ARPP21, ARRDC4, ART3, ASAP1, ASB2, ASB5, ASCC1, ASCL2, ASIC2, ASXL2, ATF7IP, ATG2B, ATP10A, ATP10B, ATP13A5, ATP1A3, ATP2C2, ATP4B, ATP6V1B1, AVEN, AVPR1A, B3GALT4, B3GNT7, B4GALT3, BAHCC1, BAIAP2L1, BBLN, BBS2, BFSP1, BHLHE41, BLOC1S1, BMERB1, BMP2, BMP6, BMPER, BMPR2, BMS1, BRINP2, BRSK2, BSPRY, BSX, BTBD19, BUB1, C10orf90, C12orf76, C17orf75, C1orf87, C22orf42, C2CD4C, CA3, CAB39L, CACHD1, CACNA2D1, CACNA2D3, CACNA2D4, CACNG2, CAPN13, CAPN14, CARD11, CARMIL3, CARS2, CASQ1, CASQ2, CASR, CATSPER4, CAVIN2, CBLN2, CBLN4, CBX1, CBY2, CCBE1, CCDC102A, CCDC144A, CCDC146, CCDC167, CCDC70, CCDC85C, CCDC86, CCDC92, CCER1, CCL1, CCL13, CCL28, CCL7, CCL8, CD163L1, CD180, CD300LB, CD93, CDC42BPB, CDC42EP3, CDH12, CDH2, CDH20, CDH4, CDIN1, CDK14, CDK2AP1, CDK4, CDK5R2, CDKL2, CDKN1B, CDR2L, CDX2, CEACAM18, CELF5, CENPV, CEP15, CERS3, CFAP20, CFAP20DC, CFAP299, CFAP45, CFAP58, CFAP73, CFAP90, CFI, CHCHD3, CHD5, CHD7, CHID1, CHN2, CHRNA9, CHRNB3, CHST9, CLDN17, CLDN22, CLEC14A, CLEC1A, CLEC2A, CLIC3, CLINT1, CLMP, CLNK, CLPTM1L, CLTC, CLYBL, CMA1, CMYA5, CNIH3, CNPY3, CNTN6, CNTNAP2, CNTNAP5, COA7, COBL, COL15A1, COL17A1, COL1A2, COL23A1, COL26A1, COL28A1, COLEC10, COLEC12, COLGALT2, COMMD3, COPZ1, COQ8A, COX10, COX7B2, CPA2, CPE, CPEB3, CPED1, CPLX1, CPLX2, CPLX4, CPQ, CPSF1, CRB1, CREB5, CRHBP, CRHR2, CRIM1, CRISPLD2, CRMP1, CRYBB3, CSF1R, CSMD1, CSRNP2, CST1, CST2, CUEDC1, CUL9, CUX2, CWC25, CXCL9, CXXC5, CYB5R4, CYP26B1, CYP26C1, CYP2C9, CYP2U1, CYP7B1, CYRIA, DAAM1, DAD1, DAND5, DAPK3, DAPL1, DCANP1, DCBLD1, DCC, DCD, DDAH2, DDX39A, DDX6, DDX60, DEFB129, DEGS2, DENND11, DGKI, DHX15, DIP2B, DIP2C, DIPK1C, DKK2, DLG2, DLG5, DLGAP2, DLGAP3, DLL1, DLX3, DNAH10, DNAH11, DNAH12, DNAH17, DNAH2, DNAH7, DNASE2, DOCK2, DOCK5, DOK1, DPF3, DPH7, DPP10, DPP6, DPYD, DRC1, DUOXA2, DUSP1, DYNAP, EBF1, EBF3, ECHDC2, EDARADD, EDIL3, EFNA5, EGFL8, EGR3, EHBP1L1, EIF4G3, EIPR1, ELANE, ELK3, EMILIN2, EMP1, ENC1, ENGASE, ENPEP, ENPP6, ENTPD3, EPAS1, EPC1, EPHB1, EPHX1, EPPIN, EPS8, ERC2, ERCC8, ERGIC1, ERI3, ESR1, ETS1, EVA1A, EVC, EVPL, EXD3, EXOC3L2, EXOC8, F2RL1, F2RL3, FABP5, FADS6, FAF2, FAM110B, FAM171A1, FAM171A2, FAM174B, FAM177B, FAM181B, FAM194C, FAM20A, FAM234B, FAM241A, FAM78A, FANCE, FAR2, FARS2, FAT1, FBLN5, FBRSL1, FBXL7, FBXO10, FBXO16, FBXO27, FCHSD2, FCRLA, FCRLB, FFAR3, FGD6, FGF18, FGF2, FHIP1A, FHIP2A, FIGN, FKBP4, FKBP8, FLT3, FMN1, FMO1, FMO2, FNDC1, FNDC7, FOXC1, FOXE1, FOXG1, FOXI3, FOXJ1, FOXK1, FOXO1, FPR2, FREM2, FRMD4A, FRMD6, FTMT, FTO, FUT4, FZD9, G6PC1, GABRB1, GABRB3, GABRG1, GABRG3, GABRP, GADD45GIP1, GALNT10, GALNT17, GALNT18, GALNT2, GALNT5, GALNT6, GALNT9, GALNTL6, GAPT, GARIN3, GASK1A, GATA4, GCAT, GCC1, GCG, GDNF, GEMIN5, GET4, GGACT, GIMAP1, GIMAP4, GIN1, GINS4, GIPC2, GJA3, GJB2, GJB5, GK2, GLB1L3, GLCCI1, GLDC, GLI3, GLO1, GLS, GLT8D2, GNA11, GNA12, GNA15, GNG2, GNG8, GNGT1, GNPNAT1, GPC5, GPC6, GPHB5, GPIHBP1, GPR142, GPR157, GPR160, GPR176, GPR39, GPR84, GPRIN1, GPRIN3, GRID2, GRIK4, GRIK5, GRIN2B, GRIN2D, GRPEL2, GRTP1, GRXCR1, GUCY2D, HADH, HAO1, HAPSTR1, HCN1, HCN2, HDAC4, HECW1, HEG1, HEPHL1, HERC1, HEY2, HIBADH, HIVEP2, HLA-DMA, HLA-DOA, HLCS, HMCN1, HMG20B, HMGN1, HMHB1, HOXA13, HOXA9, HOXB4, HOXC11, HOXD11, HOXD9, HPS3, HRG, HS3ST3A1, HS3ST3B1, HSD11B1, HSPA14, HSPA2, HSPB6, ID3, IER2, IFI35, IFIT1, IFIT1B, IFITM5, IFNA14, IFNG, IFT140, IGF1R, IGF2BP3, IGFBP4, IGSF21, IKZF1, IL12B, IL17RD, IL17REL, IL19, IL20RA, IL21, IL22, IL26, IL36R, IL38, IL5, ILDR1, ILDR2, IMMP2L, IMPACT, INA, INPP5A, INSM1, IRF2, IRF8, IRS1, IRX1, IRX4, ISM1, ITGA1, ITGA2, ITGB5, ITK, ITPKA, ITPKB, ITPR2, ITPRID1, JADE2, JAKMIP1, JAZF1, JOSD1, JPH3, KANK1, KANK3, KATNAL2, KAZALD1, KBTBD12, KCND2, KCNE2, KCNH4, KCNH8, KCNIP1, KCNJ6, KCNK15, KCNK18, KCNK5, KCNQ1, KCNS1, KCNU1, KCTD14, KCTD16, KCTD6, KCTD8, KDM5B, KDR, KHDRBS3, KIAA0513, KIAA0825, KIDINS220, KIF13B, KIF2B, KIF5B, KIF5C, KIFC2, KLB, KLF13, KLF14, KLHL29, KLHL41, KLHL8, KLKB1, KRT2, KRT27, KRT3, KRT31, KRT33B, KRT36, KRT38, KRT40, KRT71, KRT74, KRT81, KRT83, KRT84, KRTAP1-5, KRTAP11-1, KRTAP13-1, KRTAP13-3, KRTAP2-2, KRTAP2-4, KRTAP24-1, KRTAP25-1, KRTAP4-1, KRTAP4-3, KRTAP6-3, KSR1, KSR2, LAMA5, LAMB4, LAMC3, LATS2, LAYN, LBP, LDLRAD3, LECT2, LEKR1, LEP, LGALS2, LGI1, LGR5, LHFPL2, LHFPL3, LHFPL4, LIME1, LIMS1, LIX1, LMF1, LMX1A, LMX1B, LOC728743, LONRF1, LOXHD1, LPCAT1, LPP, LRFN2, LRIG1, LRIT1, LRMDA, LRRC1, LRRC25, LRRC3, LRRC30, LRRC34, LRRC8C, LRRFIP1, LSAMP, LTBP2, LVRN, LY6G5C, LY86, MACROD1, MAFA, MAFK, MAGI2, MAML3, MANBA, MAP1B, MAP1LC3C, MAP2K4, MAP3K12, MAP3K5, MAP3K9, MAP7, MAPK10, MAPK4, MAPRE1, MAPRE2, MC2R, MCF2L, MCF2L2, MCM6, MCPH1, MCUB, ME1, MECOM, MED13L, MEF2C, MEF2D, MEGF10, MEGF11, MEOX2, METTL21C, METTL24, MFHAS1, MGAT4A, MGAT5, MGMT, MIDEAS, MIP, MMP9, MN1, MOCOS, MORC1, MPEG1, MPL, MPP7, MR1, MRPL16, MRPL3, MRPL58, MSX2, MTCH2, MTCL2, MTHFD1L, MTOR, MTTP, MYBPH, MYC, MYCBP2, MYF6, MYH10, MYH3, MYH7B, MYO10, MYO16, MYO3A, MYOZ2, MYT1L, NAA11, NAGS, NALCN, NAPG, NARS1, NAT16, NAV2, NDNF, NDUFS4, NEGR1, NEK9, NEUROD1, NEUROD2, NEUROG1, NFIL3, NFIX, NIPAL3, NKAIN3, NKX3-2, NLRP9, NOS1, NOS2, NOTCH2, NOVA2, NPEPPS, NPHP4, NPHS1, NPM2, NPR3, NPS, NPVF, NPY1R, NPY5R, NRG1, NRXN3, NSMCE2, NTF3, NTM, NTN1, NTN4, NUB1, NUDC, NUDT19, NUP210, NUP93, NXN, NXPE1, NXPH1, OAT, OC90, OCA2, OLFM2, OLFM4, OLFML3, OLR1, ONECUT1, ONECUT2, OPCML, OPTC, OR10H3, OR10K2, OR10P1, OR4D2, OR4D6, OR4F6, OR51B5, OR52B2, OR52K2, OR6T1, OR8K3, OR9Q1, OTX1, OVCH1, P2RY1, P3H4, P4HA3, PACC1, PAPOLA, PAPPA, PAPSS1, PAQR8, PAQR9, PARD3, PARP14, PARP15, PATE1, PATE3, PATL2, PAX4, PAX6, PAXX, PBX1, PCBP1, PCDH17, PCMT1, PCSK2, PCSK5, PDCD5, PDE1C, PDE6A, PDE6H, PDE7B, PDGFRA, PDLIM1, PDS5B, PDX1, PDZD2, PDZRN3, PEBP1, PECAM1, PERP, PEX14, PGBDF, PGLYRP3, PHACTR1, PHF12, PHIP, PHLDA1, PHLDB3, PHOX2B, PI15, PI16, PIEZO2, PIK3C2G, PIK3R6, PITPNA, PITRM1, PITX1, PKD1L1, PKD1L2, PKD2L2, PKDCC, PKIB, PKNOX2, PLA2G4A, PLBD1, PLCL1, PLCL2, PLCZ1, PLD6, PLEKHA7, PLEKHG7, PLEKHM3, PLIN2, PLK2, PLPP4, PLSCR1, PLXDC1, PLXNC1, PMAIP1, PNOC, POLE2, POM121L12, PON3, POU2AF2, POU3F3, POU5F1B, PPARGC1B, PPEF2, PPFIA2, PPIL1, PPM1H, PPM1L, PPP1R15B, PPP1R2B, PPP2R3A, PRDM2, PRDM6, PRELID3B, PRICKLE2, PRIM2, PRIMA1, PRKAB2, PRKCA, PRKCG, PRKCH, PRORP, PROSER2, PRPF18, PRPS1L1, PRR14, PRRT1, PRRT3, PRSS1, PRSS58, PSMD4, PSMD6, PTGDR, PTGER4, PTGR3, PTH2, PTPN23, PTPRG, PYY, QTGAL, RAB32, RAD51AP2, RADIL, RAET1E, RAI1, RALBP1, RALGPS2, RAN, RAPGEF1, RASA3, RASAL1, RASGEF1B, RASGRF2, RASIP1, RASSF2, RBM4, RBM47, RBM4B, RBP3, RBP4, RCAN3, RCL1, RCSD1, RDH10, REEP3, REG1B, RERGL, RESF1, REST, RFLNA, RFXAP, RGCC, RGS14, RGS17, RGS20, RGS7, RHCG, RHOJ, RIMS3, RIMS4, RIN2, RIN3, RIPK3, RLBP1, RND1, RNF122, RNF130, RNF14, RNF141, RNLS, RORA, RPA2, RPGRIP1, RPL39L, RRAGD, RRN3, RSAD2, RSPH3, RSRC1, RXRA, RYR2, RYR3, S100A12, SAA4, SACM1L, SALL3, SALL4, SAMD3, SAP18, SAXO1, SCAP, SCFD2, SCGN, SCHIP1, SCN11A, SCNN1B, SCNN1G, SCOC, SCP2D1, SCRT1, SCRT2, SDK1, SDK2, SEC22C, SEL1L, SEL1L2, SELPLG, SEMA3G, SEMA5A, SEMA5B, SEMA6A, SEMG2, SEPHS1, SEPTIN4, SERP2, SERPINB11, SERPINB12, SERPINB13, SERPINB3, SERPINB6, SERPINB7, SERPINB9, SERPINE3, SERTM1, SF3B5, SFRP2, SFRP4, SFSWAP, SGCZ, SH2D1B, SH3BP4, SH3GLB1, SH3RF2, SH3RF3, SHANK1, SHANK2, SHC3, SHISA6, SHROOM3, SIM1, SIX6, SKAP2, SKOR1, SLC10A1, SLC10A7, SLC11A1, SLC12A1, SLC12A8, SLC14A2, SLC15A1, SLC17A2, SLC17A4, SLC24A1, SLC24A2, SLC24A3, SLC25A10, SLC25A2, SLC25A4, SLC25A41, SLC26A4, SLC2A13, SLC2A2, SLC2A9, SLC30A10, SLC35D2, SLC43A1, SLC4A5, SLC5A8, SLC60A1, SLC6A11, SLC6A19, SLC6A3, SLC6A4, SLC6A7, SLC7A10, SLC8A1, SLC8A2, SLC9A3, SLC9D1, SLCO1A2, SLFN12L, SLIT2, SLIT3, SLMAP, SMAD3, SMCP, SMIM21, SND1, SNED1, SNF8, SNRNP27, SNTG1, SNX29, SOCS2, SORCS2, SOST, SOSTDC1, SOWAHA, SOX1, SOX9, SPACA7, SPAG4, SPATA16, SPATA18, SPATA9, SPDYC, SPEF1, SPEG, SPIDR, SPINK13, SPINK7, SPINT3, SPINT4, SPOCK1, SPRED2, SPSB4, SPTBN4, SQLE, SRCIN1, SRGAP1, SRSF12, SRSF3, SRSF7, SSMEM1, SSR2, SSR3, ST8SIA1, ST8SIA2, STAB2, STAMBPL1, STARD6, STAT5B, STC1, STK10, STMN2, STPG1, STPG2, STRIP1, SUGCT, SULT1C3, SULT1E1, SUMO3, SUSD6, SV2C, SYNDIG1, SYNPO2, SYNPR, SYPL2, SYT11, SYT13, SYT16, SYT5, SYT6, TACR3, TAF13, TAFA1, TAFA2, TAOK3, TAS2R38, TAS2R40, TASOR2, TATDN2, TBATA, TBC1D16, TBC1D32, TBC1D4, TBC1D9, TBCD, TBL1XR1, TBPL2, TBR1, TBX2, TCAF1, TCERG1L, TCF7L1, TCHHL1, TCN1, TCP11L2, TDRD5, TEAD1, TECRL, TECTA, TENM2, TENM4, TES, TFAP4, TG, TGFBI, TGFBR3, TGM3, TGM6, THBD, THBS1, THBS4, THNSL1, THSD4, THSD7B, TICRR, TIGIT, TIPE3, TK1, TKTL2, TLNRD1, TLR6, TMCO4, TMED1, TMEM117, TMEM119, TMEM140, TMEM144, TMEM154, TMEM174, TMEM181, TMEM209, TMEM212, TMEM216, TMEM220, TMEM229A, TMEM232, TMEM45A, TMEM59L, TMPRSS11D, TMPRSS11E, TMPRSS12, TMTC1, TMTC2, TNC, TNFAIP8, TNFRSF10A, TNFRSF19, TNFRSF1B, TNIP3, TNP1, TNPO2, TNPO3, TNS3, TOLLIP, TOM1L1, TOX, TPM3, TRABD, TRAF1, TRAF3IP3, TRAT1, TRERF1, TRHDE, TRIM29, TRIM47, TRIM71, TRIM72, TRIO, TRIP13, TRIP4, TRMU, TRPM1, TRPM6, TRPS1, TRPV6, TSHZ3, TSKS, TSNARE1, TSPAN12, TSPAN18, TSPAN5, TSPEAR, TTBK1, TTC27, TTLL7, TTLL8, TTR, TUBA8, TUBG2, TUBGCP3, TVP23B, TXK, TXLNA, TXNDC15, TXNL4A, TXNRD1, UBE2E2, UBE4A, UBXN2A, UBXN8, UCHL5, UGT8, ULK4, UNC5D, UNK, USH1G, USH2A, USP13, USP24, USP36, USP47, USP50, UST, UTRN, VANGL1, VASH1, VAT1L, VAV1, VDAC1, VGLL4, VIM, VIPR2, VOPP1, VPS35L, VRTN, VSTM2A, VSX2, VWF, WDR37, WFDC11, WFDC6, WFDC9, WHAMM, WNK2, WNT7B, WNT8A, WSCD2, WWOX, XDH, XIRP1, XKR8, YBEY, YPEL2, ZAP70, ZBTB44, ZBTB7A, ZBTB7C, ZBTB8B, ZBTB9, ZC3H12A, ZC3H12D, ZC3H18, ZC3H3, ZC3HC1, ZDHHC21, ZFAT, ZFP30, ZFP36L1, ZFP36L2, ZFP41, ZFP42, ZFP64, ZFPM2, ZFR2, ZFYVE28, ZIC1, ZIC5, ZNF143, ZNF154, ZNF20, ZNF233, ZNF34, ZNF354C, ZNF366, ZNF394, ZNF418, ZNF454, ZNF488, ZNF518B, ZNF551, ZNF575, ZNF608, ZNF649, ZNF679, ZNF703, ZNF732, ZNF735, ZNF777, ZNF783, ZNF787, ZNF808, ZNF827, ZNF846, ZNF875, ZNF879, ZNRF3, ZZEF1
Column: 42003_2020_1469_MOESM3_ESM.xlsx-Supp_Data_2_T1_vs_T2-Unnamed_7
Caption: A total of 84 clinically sporadic primary PanNETs and **1**  Supplementary Data 1–7

Genes (1016): A4GALT, AARD, ABAT, ABCF3, ACACB, ACADS, ACAP1, ACE, ACMSD, ACSF2, ACSS1, ACTC1, ACTG2, ACTN2, ADAM7, ADAMTS9, ADAP1, ADCK2, ADCY2, ADCY3, ADCY4, ADGRA2, ADGRG7, ADM, AFF1, AGAP3, AGBL4, AGTPBP1, AHDC1, AHNAK2, AHRR, AJAP1, AKAP12, ALDH7A1, AMOTL1, ANK1, ANK2, ANK3, ANKH, ANKRD10, ANKRD11, ANKRD44, ANKRD9, ANO4, ANO7, ANP32A, ANTXR2, AOPEP, APOL6, AQP11, ARG2, ARHGAP12, ARHGAP15, ARHGAP22, ARHGAP32, ARHGDIG, ARHGEF10, ARHGEF10L, ARHGEF17, ARHGEF26, ARHGEF28, ARHGEF3, ARID2, ARK2C, ARL9, ARPP21, ARRDC1, ARRDC4, ART3, AS3MT, ASB18, ASPNAT, ASXL2, ATG16L2, ATG2B, ATOH8, ATXN7L2, B4GALT1, B4GALT3, BAHCC1, BAIAP2L1, BANF2, BCAR3, BCL6B, BCL9, BEAN1, BEND7, BHLHE41, BIK, BMPR2, BRINP2, BRSK2, BTBD19, C1QL1, C2orf81, C3orf62, C4orf36, C8orf58, C9orf50, CABCOCO1, CACHD1, CACNA2D1, CACNA2D4, CACNG3, CALCRL, CALM2, CALY, CAMKV, CAMTA1, CAPN13, CAPZB, CARD8, CARMIL1, CARMIL3, CASKIN1, CASR, CATSPER4, CAVIN3, CBLN2, CCDC167, CCDC190, CCDC33, CCDC60, CCDC8, CCDC88C, CCND1, CCNI, CCNI2, CD7, CD72, CDC42BPB, CDC42EP3, CDH9, CDHR2, CDK14, CDK19, CDK2AP1, CDK5R1, CDKN1B, CDS1, CELF2, CENPV, CER1, CETN1, CFAP20DC, CFAP43, CFAP45, CFAP53, CFAP61, CFAP90, CFD, CGNL1, CHCHD5, CHD1L, CHD7, CHP2, CHST14, CHST3, CHSY1, CITED4, CLDN14, CLDN22, CLEC11A, CLEC16A, CLIC3, CLINT1, CLNK, CLSPN, CLYBL, CMC1, CMTM6, COBL, COG3, COL14A1, COL17A1, COL24A1, COL26A1, COL4A2, COL6A1, COL9A3, COLEC10, COMMD3, COPZ1, CORIN, CORO1C, CORO6, COX16, COXFA4L2, CPA2, CPEB3, CPEB4, CPED1, CPLX1, CPLX2, CPQ, CRABP2, CRACDL, CRB1, CREB5, CRHBP, CRIM1, CRIP1, CRIP3, CRLF1, CRMP1, CRP, CRTAC1, CSF1R, CSRNP3, CTC1, CTNND2, CTTNBP2NL, CUBN, CUL1, CUL3, CUX2, CWC25, CXXC5, CYP27A1, CYP2C9, DAPL1, DCBLD1, DCTN6, DDAH2, DDN, DDX6, DEFA5, DEGS2, DGKD, DGKE, DHCR24, DHRS3, DHX15, DHX32, DIP2C, DKK2, DLAT, DLG5, DLGAP3, DLL1, DNAH10, DNAJC6, DPY19L1, DPYD, DUOXA2, DYNAP, EBF3, EBI3, EEF1A2, EEPD1, EFNA5, EGR4, EIPR1, ELANE, ELFN1, ELL3, ELOVL2, ENO1, ENTPD3, EP400, EPAS1, EPB41L4A, EPC1, EPG5, EPHA10, EPHA4, EPHB1, EPHX1, EPOP, EPX, ERC2, ERI3, ERMP1, ERN1, ESPNL, ETV2, EXT1, EYS, FABP5, FAM110B, FAM135B, FAM167B, FAM171A1, FAM171A2, FAM174B, FAM219B, FAM91A1, FANCE, FBLIM1, FBRSL1, FBXL16, FBXL18, FBXL7, FBXO10, FBXO27, FER1L5, FERMT1, FFAR3, FGF18, FHIP1A, FHOD1, FJX1, FLOT1, FMN1, FMNL2, FMOD, FOXJ1, FOXJ3, FOXK1, FOXO1, FOXP1, FREM2, FRK, FRMD4A, FTO, FYB2, G0S2, GALNT15, GALNT2, GALNT5, GALNT7, GAREM1, GCG, GDF6, GEMIN5, GET4, GFOD1, GIMAP7, GIPR, GJA1, GJA3, GJA5, GJC2, GLCCI1, GLDC, GLI3, GLS, GLT8D2, GMDS, GNA11, GNG12, GNG2, GNG8, GNPNAT1, GPC5, GPR137B, GPR160, GPR19, GPR39, GPRIN3, GRAMD2A, GREM1, GRIK5, GRK5, GRXCR1, H2BC11, H3-3B, HADH, HAO1, HCN2, HCN4, HCRT, HDAC4, HEG1, HERC1, HES3, HHIPL2, HIBADH, HIVEP2, HLA-G, HLCS, HLF, HMCN1, HMGN1, HOXB7, HOXC4, HPCA, HRK, HS3ST1, HS3ST3A1, HS3ST3B1, HSD17B2, HSD17B8, HSPA14, HSPA2, HSPB6, HSPB8, ICAM1, IER2, IFI30, IFIT1, IFITM5, IFNA14, IFNGR2, IGF1R, IGFBP5, IGFLR1, IHH, IL17C, IL17RD, IL20RA, IL36R, ILDR2, IMMP2L, INA, INHBB, INPP5A, INSM1, IRS1, ITGA5, ITK, ITPR2, JAK3, JAKMIP3, JARID2, JPH3, KANK1, KANK3, KAT6B, KAZALD1, KCNA7, KCNB1, KCNB2, KCNE1, KCNH4, KCNJ3, KCNK2, KCNK9, KCNMB2, KCNS1, KCNS3, KCTD14, KCTD16, KCTD6, KCTD8, KDM4A, KDM5B, KHDRBS3, KIAA1614, KIF13B, KIF26B, KIF3C, KIF5C, KLB, KLC3, KLF13, KLF2, KLHDC7B, KLHDC8A, KLHL17, KLHL29, KLHL8, KRTAP11-1, KRTAP13-3, KRTAP21-2, KRTAP4-8, KRTAP7-1, KRTAP8-1, KSR1, KSR2, LAMA5, LARGE2, LCN10, LELP1, LGALS1, LGALS3, LGALS3BP, LGI2, LHFPL2, LHFPL4, LHX1, LIMD2, LIME1, LIMS1, LIN28A, LINGO3, LIPG, LIPH, LMO4, LMX1A, LOC728743, LOXL3, LPAR3, LPP, LRFN2, LRGUK, LRMDA, LRRC1, LRRC10B, LRRC8C, LRRFIP1, LRRK1, LSG1, LTBP4, LY6G5C, LYPD6, LYRM9, MACF1, MACROD1, MACROH2A2, MAFA, MAGI2, MALL, MAML3, MAN1A1, MAN1C1, MANBA, MAP3K14, MAP3K9, MAP6D1, MAP7, MATR3, MB, MC3R, MCF2L, MCM6, MDFI, ME1, MEIS2, MESD, MESP1, METTL24, MEX3A, MEX3C, MFHAS1, MGARP, MGAT4A, MGAT5, MINDY4, MMEL1, MMP12, MMS19, MN1, MOSMO, MPPED1, MROH6, MRPL58, MRPS28, MRPS9, MSI2, MST1R, MTA1, MTARC1, MTARC2, MTHFD1L, MTMR7, MTSS1, MUC12, MUC2, MYBPC2, MYBPH, MYC, MYH10, MYO10, MYO15B, MYO1D, MYO5B, MYPN, MYT1L, NAA11, NAGS, NALCN, NAT16, NCCRP1, NCOA2, NEBL, NEUROD1, NEUROG1, NFIX, NHSL1, NINJ1, NIPAL2, NLK, NLRC5, NMI, NOD2, NOTCH4, NPHP4, NPM2, NPR1, NPR2, NPTX2, NPY1R, NRG1, NRIP2, NRROS, NRXN3, NSMCE2, NSUN7, NT5DC3, NTF3, NTN1, NTNG2, NUAK1, NUAK2, NXPH3, NYAP1, OCA2, OLFML3, ONECUT2, OPA3, OPRD1, OPRK1, OR1B1, OR2J2, OR4F15, OSBP2, OSBPL7, OTOP3, OVOL2, P2RX7, PACSIN3, PAPSS1, PAQR4, PARD3, PAXX, PBX1, PBX4, PCDH17, PCOLCE2, PCSK1, PCSK2, PDCL2, PDE3A, PDE4A, PDE7B, PDIA6, PDK4, PDLIM1, PDS5B, PDX1, PDZD2, PEAK1, PEBP4, PERP, PGAM1, PGAP4, PGLYRP3, PGM1, PHAF1, PHIP, PI15, PIM3, PIP5K1C, PKD1L1, PKD1L2, PKDCC, PKN1, PLBD1, PLCL1, PLD6, PLEKHA7, PLEKHG1, PLEKHG2, PLEKHG3, PLEKHG7, PLEKHO1, PLIN2, PLLP, PLSCR3, PLXNC1, PLXND1, PODN, POLD3, PPARGC1B, PPM1E, PPP1R16B, PPP1R3C, PPP2R2C, PPP2R5A, PRDM11, PRDM5, PRDM6, PRELID3B, PRICKLE2, PRKAA2, PRKAG3, PRKCA, PRKCG, PRLHR, PROCR, PRR15L, PRRT3, PRSS1, PRSS27, PRSS58, PRUNE2, PSD, PSMB1, PTDSS1, PTGS2, PTP4A1, PTPN23, PTPRG, PTPRZ1, PYY, QTGAL, QTRT1, RAB11FIP4, RAB15, RAB32, RADIL, RAI1, RASIP1, RASL12, RASSF10, RASSF2, RASSF3, RBM14, RBM26, RBM27, RBM43, RBM47, RBP3, RCOR2, RDH10, RDH11, REM2, RESF1, REST, RFLNA, RFX8, RHBDF1, RHEB, RIMS4, RIN2, RINL, RIPK4, RNF130, RNF207, ROCK2, RORA, RP1L1, RPH3AL, RPP25, RPRML, RRAGD, RSPO2, RYR2, RYR3, S100A10, SBNO2, SCFD2, SCNN1B, SCNN1G, SCRT1, SCRT2, SCT, SDCCAG8, SDK1, SDK2, SELPLG, SEMA5A, SEMA6A, SEMA6C, SEPHS1, SERPINB9, SERTAD2, SERTM1, SESN2, SF3A2, SFXN5, SGIP1, SGMS1, SGPP2, SH3BP4, SH3PXD2A, SH3RF3, SHANK2, SHH, SHISA6, SHISA7, SHISAL2B, SHROOM3, SIGLEC15, SKAP2, SKIDA1, SLC10A7, SLC11A1, SLC12A2, SLC12A8, SLC15A1, SLC16A1, SLC16A11, SLC17A2, SLC18A2, SLC19A1, SLC19A2, SLC22A4, SLC24A2, SLC25A10, SLC25A29, SLC26A4, SLC2A13, SLC2A2, SLC2A9, SLC30A8, SLC35D3, SLC35E4, SLC37A1, SLC38A11, SLC43A1, SLC49A4, SLC5A2, SLC6A16, SLC6A17, SLC6A18, SLC6A3, SLC7A14, SLC7A4, SLC8A2, SLC9D1, SLCO1A2, SLIT2, SLIT3, SLMAP, SMAD3, SMCO1, SMCO4, SNED1, SNRPF, SNX22, SNX29, SOBP, SOCS2, SOX18, SOX5, SOX9, SPAG4, SPATA16, SPATA18, SPATA33, SPATS1, SPEG, SPIDR, SPRED2, SPRR2A, SPRR2G, SPTBN4, SQLE, SRCAP, SRCIN1, SRPK1, SRRM3, SRSF3, SSH2, SSR3, SST, SSU72, ST8SIA1, ST8SIA2, ST8SIA5, STAMBPL1, STAT4, STC1, STC2, STEAP1, STIMATE, STK10, STK32C, STK38, STK39, STMN2, STOX2, STXBP6, SUSD6, SYNDIG1L, SYNGR3, SYT13, SYT5, SYT6, SYT7, TARS1, TASOR2, TBC1D16, TBC1D24, TBC1D8, TBK1, TBKBP1, TBL1XR1, TBX15, TBX6, TCAF1, TCIRG1, TCN1, TDRD5, TEAD1, TEK, TEKT5, TEP1, TET1, TEX2, TEX29, TFAP4, TFCP2L1, TFF1, TG, TGFBR3, THBS4, THSD7B, TIPE3, TK1, TLL2, TLNRD1, TM7SF2, TMCO4, TMEFF2, TMEM140, TMEM145, TMEM154, TMEM163, TMEM181, TMEM220, TMEM229A, TMEM242, TMEM62, TMEM63C, TMEM74, TMTC1, TNFRSF13B, TNN, TNS3, TOM1L1, TOP2B, TOX, TRABD, TRANK1, TRERF1, TRHR, TRIL, TRIM47, TRIM67, TRIO, TRIT1, TRPM1, TRPM3, TRPS1, TSHZ1, TSHZ2, TSHZ3, TSNARE1, TSPAN12, TSPAN5, TSPEAR, TTC17, TTC28, TTC38, TTLL13, TTYH3, TUBA1B, TUBA1C, TUBB2A, TVP23B, TXNDC15, TYRO3, UAP1L1, UBXN1, UBXN2A, UCHL5, UGT8, UNC5C, UNC5D, UNC93B1, UPK1A, USP24, USP36, USP47, USP7, UTRN, VAMP2, VAV1, VAV3, VAX2, VEGFC, VGLL4, VILL, VIM, VOPP1, VPS9D1, VSIG10L, VSTM5, VWA3B, VWF, WASHC4, WDR90, WHAMM, WIPF3, WIPI1, WNT3, WSB2, WWC2, WWOX, XKR6, XXYLT1, XYLT1, YPEL4, ZBTB18, ZBTB46, ZC3H12A, ZC3H18, ZC3H3, ZC3HAV1L, ZCCHC24, ZFAT, ZFP36L1, ZFP36L2, ZFTA, ZFYVE28, ZNF34, ZNF521, ZNF608, ZNF697, ZNF704, ZNRF1, ZNRF3, ZZZ3
Column: 42003_2020_1469_MOESM3_ESM.xlsx-Supp_Data_3_T1_vs_T3-Unnamed_7
Caption: A total of 84 clinically sporadic primary PanNETs and **1**  Supplementary Data 1–7

Genes (955): AANAT, ABAT, ABCA10, ABCA8, ABCB5, ABCC3, ABCF3, ABRAXAS1, ABTB2, ACE, ACMSD, ACTN2, ACTRT3, ADAM32, ADAMTS9, ADAP1, ADCY3, ADCY4, ADCY5, ADCY9, ADGRA1, ADGRB1, ADGRL3, ADHFE1, ADM, AFG2A, AGBL4, AGR3, AK7, ALDH1A3, ALDH1L1, ALOX5, ALPI, ALX1, ALX3, AMDHD1, AMMECR1L, AMOTL1, ANKRD9, ANO8, AP2A2, AP3S1, APOL6, AREL1, ARG2, ARHGAP23, ARHGAP24, ARHGEF17, ARHGEF26, ARID5A, ARL5C, ARMH4, ARSI, ART4, ASIC2, ASPHD2, ATAD3C, ATF7IP, ATP1A3, AZGP1, B3GALT1, BAHCC1, BANF2, BARHL2, BAZ1B, BCL6, BEND7, BEST3, BEST4, BFSP1, BLK, BLOC1S4, BMP6, BMPER, BPNT2, BSPRY, BST2, BSX, BTC, BTN3A2, C10orf90, C1QTNF4, C2orf80, C2orf81, C3orf70, C4orf36, C7, C8A, CA3, CA5A, CABP4, CACHD1, CACNA1E, CACNA2D4, CACNG2, CALHM6, CALY, CAMSAP2, CAMTA1, CAPN14, CAPN2, CAPZB, CARD11, CARMIL1, CAVIN1, CAVIN2, CCDC146, CCDC33, CCDC60, CCDC69, CCDC85A, CCDC88C, CCK, CCKAR, CCNJL, CD163L1, CD180, CD300E, CD72, CD9, CDH8, CDK15, CDO1, CEACAM8, CELSR1, CEP15, CFAP251, CFAP36, CFAP45, CFAP46, CFAP58, CFAP73, CFAP77, CFI, CHCHD2, CHD1L, CHID1, CHN2, CHRNA9, CHST11, CHST3, CHST9, CIDEC, CILP2, CKB, CLC, CLEC14A, CLEC3A, CLIC4, CLIC6, CLMP, CLPTM1L, CLYBL, CNIH2, CNN3, CNTNAP2, COA7, COG3, COL15A1, COL1A1, COL1A2, COL28A1, COL4A1, COL9A3, COQ3, COXFA4L2, CPA2, CPE, CPEB3, CPLX1, CPQ, CRABP2, CRB1, CRH, CRIP1, CRISPLD2, CRLF1, CRYGN, CRYL1, CSMD1, CSNK1G1, CSRNP2, CTC1, CUL1, CWC25, CXCR5, CXXC5, CYP1B1, CYP26B1, CYP26C1, CYP27A1, CYP3A4, DAAM1, DACT2, DAD1, DBX2, DCBLD1, DCC, DCSTAMP, DDX5, DDX56, DEFB129, DENND3, DGKE, DGKI, DHCR24, DHRS3, DHX32, DIP2C, DLG2, DLG5, DLGAP2, DLX3, DMRT3, DNAH10, DNAH11, DNAH12, DNAH2, DNAH7, DNAJB6, DNAJC27, DND1, DOCK2, DOCK5, DPF3, DPP10, DTWD2, DTX4, DYNAP, DYTN, EBF3, ECE1, EDC4, EEPD1, EFCAB14, EFNB2, EFR3B, EIF3L, EIF4G3, ELANE, ELK3, EMILIN2, ENAM, ENC1, ENGASE, EPHA10, EPHA4, ERC2, ERGIC1, ERN1, ESRP2, ESRRG, ETS1, EXD3, EXT1, FABP3, FAM177B, FAM219A, FARS2, FAT1, FAXC, FAXDC2, FBN1, FBRSL1, FBXO2, FCRLA, FDX1, FERMT1, FGF2, FHIP1A, FJX1, FMNL2, FMOD, FNDC1, FNDC7, FOS, FOXG1, FOXK1, FOXN1, FOXP1, FREM2, FRK, FRMD6, FTMT, FTO, FXYD2, FZD10, FZD2, G6PC1, GAB2, GABRB3, GABRP, GABRR2, GADD45GIP1, GAL3ST4, GALNT17, GALNT6, GALNT7, GALNTL6, GAREM1, GARIN5A, GAS7, GATA4, GBF1, GDF6, GDNF, GHR, GIMAP1, GIMAP4, GIMAP5, GIMAP7, GIMAP8, GJC2, GLB1L3, GLI3, GLOD4, GLT8D2, GNA15, GNG2, GNG5, GNG7, GNPNAT1, GOLGA3, GOLT1A, GPC6, GPIHBP1, GPR150, GPR19, GPR26, GPR39, GRAMD2A, GRAP2, GREM1, GRHL2, GRID2, GRIK4, GSC, GSTO2, GTF2A2, GTF3C1, GUCA1C, GUCY2D, H1-3, H2BC11, HCN1, HCRTR1, HDAC4, HECW1, HEG1, HERC1, HES3, HEYL, HIP1, HK2, HLA-DOB, HLA-G, HMHB1, HOXA10, HOXA13, HOXA7, HOXA9, HOXB1, HOXB2, HOXB3, HOXB7, HOXC4, HOXD11, HOXD3, HRCT1, HRK, HS3ST1, HS6ST3, HSD17B12, HSP90AB1, HSPA2, ICAM3, ID3, IFI44L, IFNG, IFT140, IGFBP4, IL12RB2, IL17REL, IL18, IL19, IL23A, IL26, IL31RA, IL36R, IMMP2L, IMPACT, INHBB, INHBE, IQGAP2, IRAK2, IRX1, IRX4, ITGB7, ITGBL1, ITPKB, ITPR2, ITPR3, JADE2, JAK3, JAKMIP2, JAKMIP3, JAZF1, KAT6B, KATNAL2, KBTBD12, KCNA7, KCND2, KCNH8, KCNIP1, KCNJ5, KCNJ6, KCNK1, KCNK15, KCNK2, KCNMB2, KCNS1, KCNT1, KCNT2, KCTD16, KCTD19, KDM4B, KIAA0513, KIF7, KIFC1, KLF14, KLHDC4, KLHDC7A, KLHL41, KLHL8, KPRP, KRT27, KRT33B, KRT7, KRTAP5-7, LACRT, LAMB4, LBH, LCT, LDHB, LDLRAD3, LEMD1, LEP, LGALS2, LGALS3, LGI1, LGI2, LGR5, LHFPL6, LHX2, LIMK1, LMF1, LMO7, LMX1B, LONRF1, LOXL2, LRP1, LRP1B, LRRC10B, LSM6, LTBP2, LTBP4, LVRN, LYRM9, LZTS1, MAMSTR, MAN1C1, MAN2A2, MAP1LC3B2, MAP2K6, MAP3K14, MAP3K20, MAP3K5, MAP4K3, MAP7D1, MAPRE3, MARCKSL1, MB21D2, MC2R, MCM6, MED1, MED13L, MEGF11, MEOX2, MESP1, METAP1D, METTL21C, METTL24, MEX3A, MGARP, MGMT, MICAL2, MLST8, MN1, MPL, MPPED1, MR1, MRPS24, MSX1, MT1E, MTA1, MTARC1, MTARC2, MTHFD1L, MTOR, MTSS1, MUC12, MUC2, MVB12B, MYBPHL, MYH7B, MYH9, MYO10, MYO15B, MYO16, MYO1D, MYOZ2, MYPN, MYT1L, NANOS2, NBEAL2, NCK1, NES, NEUROD2, NFATC2, NFE2L1, NFIX, NFKBIE, NHSL1, NIBAN3, NKX3-2, NMI, NMNAT3, NOD2, NOL10, NOS2, NOTCH4, NPEPPS, NPHP4, NPR2, NPTX2, NR0B2, NR2C2AP, NR2E1, NR2F1, NRG1, NRG4, NRN1L, NSMCE1, NSUN2, NSUN7, NT5DC3, NTM, NTN1, NTN4, NUAK2, NUB1, NXPH3, NYAP1, OCA2, OLFM2, OLFML3, ONECUT1, OPCML, OPTC, OR10H3, OR10P1, OR2C1, OR4E2, OSBP2, OTUB2, OTX1, OTX2, P4HA3, PAX5, PBX1, PCDH17, PCNT, PCNX2, PCSK2, PCSK5, PDE12, PDE4A, PDE6A, PDE6H, PDGFC, PDGFRA, PDHA2, PDZD9, PEAK3, PEAR1, PECAM1, PGBDF, PHF12, PHOX2B, PI16, PIEZO1, PIK3CA, PIK3CD, PIK3R6, PIM3, PINX1, PITX1, PKD1L1, PKD1L2, PKIB, PLBD1, PLCH1, PLEKHA2, PLEKHA7, PLEKHG1, PLEKHG7, PLEKHM3, PLEKHO1, PLLP, POLD3, POLR2A, PON3, POR, POU4F2, PPDPF, PPEF2, PPM1H, PPM1L, PPP1R12C, PRDM11, PRDM2, PRELID3B, PRKAA2, PRKCA, PRKG2, PRM3, PRORP, PRPH, PRR16, PRR5L, PRRX2, PRSS27, PRTG, PSD2, PSMD4, PSMD7, PSMD9, PSORS1C1, PTGDR, PTH1R, PTPRG, PTPRQ, RAB31, RAB40B, RAB8B, RABIF, RAD51B, RADIL, RAET1E, RAI1, RASAL1, RASGEF1B, RASGEF1C, RASGRF2, RASSF9, RBM15B, RBM27, RCL1, RCSD1, REEP3, REM2, RFTN1, RFXAP, RGCC, RHBDF1, RHEB, RIMBP2, RINL, RIPK4, RNASE13, RNASE7, RNF14, RNF157, RNF207, RNF220, RNLS, RPF2, RPL39L, SACK1E, SALL3, SAMD10, SAMD3, SART3, SCAP, SCFD2, SCHIP1, SCML4, SCP2D1, SCRT1, SCRT2, SCT, SCUBE3, SDC3, SDK1, SELENBP1, SEMA5A, SERTAD2, SESN2, SFRP1, SH3BP5, SH3GLB1, SH3PXD2A, SH3PXD2B, SHANK1, SHCBP1L, SHROOM3, SIDT1, SIGLEC15, SIPA1L1, SIX6, SKAP2, SKIC2, SKIDA1, SLC10A1, SLC12A2, SLC12A8, SLC16A1, SLC16A12, SLC17A4, SLC1A2, SLC20A2, SLC25A2, SLC25A4, SLC26A4, SLC35D2, SLC35E4, SLC4A11, SLC60A1, SLC6A19, SLC7A13, SLC7A14, SLC9A3, SLC9D1, SLCO4A1, SLFN12L, SLIT3, SNF8, SNTG2, SNX10, SOX1, SOX14, SOX17, SOX18, SOX8, SPACA3, SPAG17, SPATA18, SPATA33, SPATS1, SPDEF, SPEG, SPEN, SPINK1, SPINK7, SPMIP4, SPNS2, SPOCK1, SPPL3, SPSB4, SPTBN4, SRGAP1, SRPK1, SRRM3, SST, SSUH2, ST6GALNAC5, ST8SIA2, ST8SIA5, STAB2, STIMATE, STK10, STK32B, STK38L, STK40, STMN3, STMN4, STOML1, STOX2, STX11, STX6, STXBP6, SULT1E1, SV2C, SYNPO, SYNPO2, SYT11, SYTL3, TACR3, TAFA2, TAOK3, TAS2R40, TBC1D10C, TBC1D16, TBC1D32, TBC1D4, TBCD, TBR1, TBX2, TCERG1L, TCP11L2, TECTA, TENM2, TENM4, TET1, TEX26, TEX29, TFAP2A, TFAP2D, TFF1, TGFBI, THBD, TICRR, TIMP2, TLL1, TLR6, TLX3, TMC8, TMEM117, TMEM132D, TMEM144, TMEM154, TMEM174, TMEM184A, TMEM216, TMEM37, TMEM74, TMEM81, TMPRSS11D, TNFRSF10A, TNFRSF19, TNIP3, TNN, TNNI3, TNXB, TOGARAM2, TOLLIP, TOX, TPM3, TPRG1, TRADD, TRAF3IP3, TRAK1, TRANK1, TREM1, TRHDE, TRHR, TRIM29, TRIM71, TRIM72, TRIO, TRIP13, TRIT1, TRPM1, TRPM2, TSHZ2, TSKS, TSPAN5, TSPEAR, TTBK1, TTC23L, TTC28, TTC29, TTC39C, TTLL7, TTLL8, TTYH3, TUBG2, TUBGCP3, TXK, TXNRD1, TYRO3, UAP1L1, UBE4A, UNC50, UNK, UNKL, URAD, USH2A, USP50, UTP20, VAMP2, VANGL2, VASH1, VAT1L, VAV3, VOPP1, VPS52, VPS9D1, VRTN, VSIG10L, VSTM2A, VSTM2B, VSTM4, VWA7, VXN, WASHC4, WASHC5, WDFY4, WDR24, WDR37, WDR48, WDR90, WIPI1, WNT5A, WNT7A, WNT7B, WSB2, WSCD2, WWC2, XIRP1, XKR4, XXYLT1, YPEL2, ZACN, ZAR1, ZBTB17, ZBTB47, ZBTB7C, ZC3H12D, ZDHHC21, ZFP30, ZFP64, ZFPM1, ZFR2, ZIC1, ZIC5, ZNF154, ZNF177, ZNF229, ZNF233, ZNF257, ZNF354C, ZNF366, ZNF418, ZNF454, ZNF586, ZNF649, ZNF668, ZNF679, ZNF704, ZNF727, ZNF808, ZNF846, ZNF875, ZNRF3
Column: 42003_2020_1469_MOESM3_ESM.xlsx-Supp_Data_4_T2_vs_T3-Unnamed_7
Caption: A total of 84 clinically sporadic primary PanNETs and **1**  Supplementary Data 1–7

Genes (34): ADAMTS17, ADCY3, AJAP1, CASP8, CASZ1, CXXC5, DPP10, EBF1, FAT1, FGFR2, GLI3, HDAC4, IL20RA, KRT80, MGMT, MYT1L, NAA60, NAV2, NFIX, NIN, NRG1, PDX1, PLAG1, RNF135, SIM1, SLCO3A1, TENM2, TENM3, TOX2, TRIP13, TSPEAR, UNC5D, ZNF354C, ZNF597
Column: 42003_2020_1469_MOESM3_ESM.xlsx-Supp_Data_6_-_genes_5probes-Unnamed_1; 42003_2020_1469_MOESM3_ESM.xlsx-Supp_Data_6_-_genes_5probes-Unnamed_19
Caption: A total of 84 clinically sporadic primary PanNETs and **1**  Supplementary Data 1–7

Genes (34): ADAMTS17, ADCY3, AJAP1, CASP8, CASZ1, CXXC5, DPP10, EBF1, FAT1, FGFR2, GLI3, H4C9, HDAC4, IL20RA, KRT80, MGMT, MYT1L, NAA60, NAV2, NFIX, NIN, NRG1, PDX1, PLAG1, RNF135, SIM1, SLCO3A1, TENM2, TOX2, TRIP13, TSPEAR, UNC5D, ZNF354C, ZNF597
Column: 42003_2020_1469_MOESM3_ESM.xlsx-Supp_Data_6_-_genes_5probes-Unnamed_2; 42003_2020_1469_MOESM3_ESM.xlsx-Supp_Data_6_-_genes_5probes-Unnamed_20
Caption: A total of 84 clinically sporadic primary PanNETs and **1**  Supplementary Data 1–7

Genes (35): ADAMTS17, ADCY3, AJAP1, CASP8, CASZ1, CXXC5, DPP10, EBF1, FAT1, FGFR2, GLI3, H4C9, HDAC4, IL20RA, KRT80, MGMT, MYT1L, NAA60, NAV2, NFIX, NIN, NRG1, PDX1, PLAG1, RNF135, SIM1, SLCO3A1, TENM2, TENM3, TOX2, TRIP13, TSPEAR, UNC5D, ZNF354C, ZNF597
Column: 42003_2020_1469_MOESM3_ESM.xlsx-Supp_Data_6_-_genes_5probes-Unnamed_3
Caption: A total of 84 clinically sporadic primary PanNETs and **1**  Supplementary Data 1–7

Paper: PMC7859232
